Paper: PMC6436215 (part 5 of 8)
Gene lists read by software from the paper's tables and supplementary files (Rummagene). Names were converted to human gene symbols, whatever the organism studied; row order is not kept.

Column: 13073_2019_626_MOESM2_ESM.xlsx-PCM-Unnamed_185
Genes (5): PIK3CD, SMPD1, TAF1D, TGM1, TNFSF4

Column: 13073_2019_626_MOESM2_ESM.xlsx-PCM-Unnamed_186
Genes (5): PIKFYVE, SMPD2, TJP1, TLE4, TNFSF9

Column: 13073_2019_626_MOESM2_ESM.xlsx-PCM-Unnamed_187
Genes (5): PIP4K2A, SNAP23, TJP2, TLR2, TNIK

Column: 13073_2019_626_MOESM2_ESM.xlsx-PCM-Unnamed_188
Genes (5): PLA2G4A, SPP1, TKFC, TNFRSF1A, TP53BP2

Column: 13073_2019_626_MOESM2_ESM.xlsx-PCM-Unnamed_189
Genes (5): PLA2G6, ST3GAL5, TLR2, TNFRSF9, UCHL1

Column: 13073_2019_626_MOESM2_ESM.xlsx-PCM-Unnamed_190
Genes (5): PLB1, ST8SIA5, TNFRSF10A, TNIP1, UGCG

Column: 13073_2019_626_MOESM2_ESM.xlsx-PCM-Unnamed_191
Genes (5): PNPLA3, STARD13, TNFRSF21, TNKS2, UTRN

Column: 13073_2019_626_MOESM2_ESM.xlsx-PCM-Unnamed_192
Genes (5): PRKCD, STX3, TNFSF10, TNPO1, VCL

Column: 13073_2019_626_MOESM2_ESM.xlsx-PCM-Unnamed_193
Genes (5): PRKCE, SUCLG2, TPM4, TRADD, VLDLR

Column: 13073_2019_626_MOESM2_ESM.xlsx-PCM-Unnamed_194
Genes (5): PROS1, TF, TRAF3, VAV1, VPS37A

Column: 13073_2019_626_MOESM2_ESM.xlsx-PCM-Unnamed_195
Genes (5): PSAP, THBS2, TRIO, VAV3, WNT2B

Column: 13073_2019_626_MOESM2_ESM.xlsx-PCM-Unnamed_196
Genes (5): PTDSS2, TIGAR, TRIP10, WNT10A, WNT5A

Column: 13073_2019_626_MOESM2_ESM.xlsx-PCM-Unnamed_197
Genes (5): PTPRA, TIMM50, TSR1, WNT4, WSB1

Column: 13073_2019_626_MOESM2_ESM.xlsx-PCM-Unnamed_198
Genes (5): PTPRZ1, TIMP3, UBXN7, WNT7A, YKT6

Column: 13073_2019_626_MOESM2_ESM.xlsx-PCM-Unnamed_199
Genes (5): RAB27A, TMED3, USP24, WNT7B, ZYX

Column: 13073_2019_626_MOESM2_ESM.xlsx-NCM-ATP6V1C2
Genes (128): A2M, AACS, AARS1, AARS2, ABCA1, ABCA7, ABCB1, ABCB10, ABCB7, ABCC1, ABCC2, ABCC6, ABCE1, ABCF1, ABCG1, ABCG2, ABHD5, ABI2, ABL1, ABL2, ABLIM3, ABRAXAS2, ACAA1, ACADM, ACADS, ACAT1, ACAT2, ACBD3, ACD, ACKR3, ACO1, ACO2, ACOX1, ACSL1, ACSS2, ACTA2, ACTB, ACTL6A, ACTN1, ACTN4, ACTR1A, ACTR1B, ACTR5, ACVR2A, ADAM12, ADAM9, ADAMTS1, ADAR, ADCY1, ADCY6, ADCY9, ADI1, ADPRS, ADRB2, AEBP2, AEN, AGO1, AGO3, AGPAT2, AGPS, AHCTF1, AHCY, AHR, AK2, AKAP13, AKAP9, AKR1A1, AKR1B10, AKT1, AKT1S1, AKT3, ALAD, ALAS1, ALCAM, ALDH6A1, ALDH9A1, ALKBH5, ALMS1, AMFR, AMOTL2, AMPH, ANAPC11, ANAPC16, ANAPC7, ANGPT1, ANK2, ANK3, ANP32A, ANXA1, AP1M1, AP1S1, APLP2, ARAP3, ARF4, ARHGAP1, ARHGAP10, ARHGAP11A, ARHGAP20, ARHGAP29, ARHGDIB, ARHGEF1, ARHGEF18, ARL1, ARPC5, ARRB2, ARSB, ASH2L, ATAD5, ATF3, ATF6, ATOX1, ATP6V0D2, AXIN2, BARD1, BCKDHB, BCL2L1, BID, BRD2, BRIX1, CAB39, CCNT1, CEBPD, CEP57, CERS4, COL1A2, COPE, CPSF3, TLE5

Column: 13073_2019_626_MOESM2_ESM.xlsx-NCM-CACNA2D2
Genes (170): ABCA12, ABCB1, ABCB4, ABCC1, ABCC2, ABCC3, ABCC5, ABCC6, ABCF1, ABCG1, ABCG2, ABHD12, ABI1, ABI2, ABL1, ABL2, ABRAXAS2, ACAA1, ACADS, ACAT1, ACAT2, ACBD3, ACKR1, ACO1, ACO2, ACOT12, ACOT8, ACOX1, ACP3, ACSL1, ACSL4, ACSL5, ACSL6, ACSS1, ACTA2, ACTB, ACTG2, ACTL6A, ACTN1, ACTR3C, ACVR1B, ACVR2A, ACVR2B, ADAM12, ADAMTS1, ADAMTS2, ADAMTS3, ADAMTS5, ADAR, ADCY2, ADCY6, ADCY9, ADI1, ADM, ADRA2C, AFDN, AGO3, AGPAT1, AGPAT2, AGPAT3, AHCTF1, AHCY, AK2, AK5, AKR1B10, AKT1, AKT2, AKT3, ALAS1, ALDH1A1, ALDH3A1, ALDOA, ALKBH5, ALMS1, ALOX15, AMPD2, AMPH, ANAPC10, ANAPC16, ANAPC7, ANK3, ANOS1, ANP32A, ANXA1, ANXA2, ANXA7, AP1M1, AP1S2, APH1B, APRT, AR, ARAF, ARAP1, ARF5, ARHGAP11A, ARHGAP20, ARHGAP29, ARHGAP5, ARHGDIB, ARHGEF1, ARHGEF18, ARHGEF2, ARHGEF7, ARID1A, ARID4B, ARL3, ARL6IP5, ARNT, ARPC1A, ARPC1B, ARRB1, ARSB, ARSJ, ASF1A, ASL, ASNS, ASPA, ASPH, ATAD2, ATF2, ATOX1, ATP1A1, ATP5F1E, ATP6V0A1, ATP6V0A2, ATP6V0E1, AURKA, BAMBI, BANP, BCDIN3D, BCO1, BCS1L, BDP1, BET1, BLM, BORA, BRCC3, BTC, BYSL, CAB39, CABIN1, CAD, CALU, CAMK2G, CAPN1, CASC3, CCNT1, CCT4, CCT5, CD14, CD63, CDC25A, CDK4, CDK5R1, CHEK2, CHSY3, COL3A1, CTCF, CWC22, CXCL8, CYP2J2, DCAF1, DDX55, DSG2, EGFR, EIF2S2, EIF3D, ELOVL4, EZH2, FOS

Column: 13073_2019_626_MOESM2_ESM.xlsx-NCM-CACNB4
Genes (155): ABCA7, ABCC2, ABCC4, ABCG1, ABCG2, ABL2, ABRAXAS2, ACADS, ACLY, ACOT8, ACOX1, ACSL1, ACSL4, ACSL5, ACSL6, ACSS2, ACTB, ACTL6A, ACTN1, ACTN4, ACTR1A, ACY3, ADAM17, ADAMTS1, ADAMTS12, ADAR, ADCY1, ADCY5, ADORA2B, AGO4, AGPAT2, AHCTF1, AHR, AIMP1, AKR1B10, AKT1, ALAS1, ALCAM, ALDH1A1, ALDH1A3, ALDH3A1, ALDH3A2, ALDOA, ALKBH5, ALMS1, ALOX15, ALYREF, ANAPC11, ANAPC7, ANK2, ANKRD28, ANXA2, ANXA5, AOC2, AP1M1, AP1S2, APBB1IP, APEX1, APLP2, AQP11, AR, ARAP3, ARF4, ARHGAP10, ARHGAP17, ARHGAP20, ARHGAP26, ARHGEF1, ARHGEF2, ARID4B, ARL3, ARL6IP5, ARMC8, ARPC1A, ARPC1B, ARRB2, ARSK, ASF1A, ASF1B, ASPH, ATAD2, ATF1, ATG5, ATIC, ATM, ATOX1, ATP1A1, ATP2A2, ATP5PF, ATP6AP2, ATP6V0B, ATP6V0D1, ATP6V1B2, ATXN7L3, AURKA, AXL, BAD, BCL2, BET1L, BLVRA, BLVRB, BMAL1, BRAF, BRPF1, C1QBP, CALU, CAMKMT, CAP2, CAPN1, CASP8, CASP9, CAST, CCNH, CCT7, CD47, CD68, CDC25A, CDC25C, CDC34, CDC7, CDH1, CDK1, CDK2, CDK8, CEBPD, CKAP5, CLDN1, COL17A1, COL5A1, COX5A, COX6B1, CTNNB1, CXCL3, DCAF16, DCLRE1A, DKC1, DNAJB1, DOK2, DSG2, DUSP3, ECM1, EED, EHD2, EIF3D, ELL, ENPP2, EPN1, ERAP1, EXOSC5, FRAT1, GBA2, GPHN, GTF2B, GTF3C5, HDAC2

Column: 13073_2019_626_MOESM2_ESM.xlsx-NCM-CAMK2B
Genes (175): ABCG2, ABL2, ACAA1, ACAT1, ACOT8, ACOX1, ACOX2, ACSL1, ACSL5, ACSL6, ACTA2, ACTL6A, ACTN1, ACTR1A, ACTR5, ACTR8, ADAM12, ADAMTS2, ADAMTSL1, ADCY6, ADGRE1, ADH4, ADI1, ADM, ADM2, ADORA1, ADRB1, ADRB2, AGPAT2, AK2, AKR1B10, ALAD, ALDH1A1, ALDH3A1, ALDH3A2, ALG1, ALMS1, ALOX5, ALYREF, AMDHD2, AMPD2, ANAPC10, ANAPC16, ANAPC7, ANO1, ANXA1, ANXA6, AP1G1, AP1M1, AP1S1, APOA4, APOL1, AQR, AR, ARF4, ARF6, ARFGAP2, ARHGAP10, ARHGAP29, ARHGAP45, ARHGEF19, ARHGEF2, ARID1A, ARID3A, ARID4A, ARPC5, ARSB, ASF1A, ASNS, ASPH, ASXL1, ATAD2, ATF2, ATG5, ATP1A4, ATP2A3, ATP5F1B, ATP5F1E, ATP5MC3, ATP6AP2, ATP6V0E1, ATP6V1B2, ATP6V1C2, AURKA, AXIN2, AXL, B2M, B4GALT5, B4GAT1, BAD, BAG3, BANF1, BARD1, BCAP31, BCAR1, BCL2L11, BCO1, BDKRB1, BID, BLM, BLVRB, BMP2, BNIP1, BSG, CACNG1, CAMP, CAP2, CAPN2, CARM1, CASP10, CASP8, CAV1, CCNG1, CD151, CD59, CD9, CDC16, CDC25A, CDH1, CDH24, CDK7, CDK8, CENPL, CHCHD4, CHD8, CHEK1, CIAO2B, CKB, CKMT2, CLIP1, COL6A2, COMMD7, COQ6, COX5B, CPB2, CPSF2, CSK, CST3, CTR9, CTSZ, CUL3, CXCL2, CYP2S1, DCUN1D4, DDX5, DDX55, DHTKD1, DNMT1, DOT1L, DPH3, DUSP5, DUSP6, EGFR, EIF3D, EIF3M, EIF5B, EPHB2, EXOSC1, EXOSC5, FBLIM1, FYN, FZD5, G6PD, GFM1, GHR, GYG2, HNRNPF, IFI35, IL12A, INPP1, KDM2B, KHDRBS1, LYN, MSH2, MYO5B

Column: 13073_2019_626_MOESM2_ESM.xlsx-NCM-CCL19
Genes (182): ACADS, ACLY, ACSL1, ACSL5, ACSM3, ACSS1, ACSS2, ACTN1, ACVR1B, ACVR2A, ADAMTS2, ADORA1, ADORA2B, ADRA2C, ADRB1, AFP, AGO4, AGPAT2, AGPAT3, AGPAT4, AGT, AKR1C2, AKT1S1, AKT3, ALAS1, ALDH3A1, ALDH3A2, ALOX15, ALPP, AMD1, ANAPC16, ANAPC7, ANKRD1, ANXA2, AOX1, AP1M1, AP1S2, APH1A, AQP11, AR, ARCN1, ARF1, ARF5, ARHGAP10, ARHGAP11A, ARHGAP20, ARHGAP29, ARHGAP32, ARHGAP35, ARHGAP5, ARHGEF6, ARHGEF7, ARID4B, ARRB2, ARSJ, ASF1A, ASF1B, ASH2L, ASXL2, ATAD5, ATF2, ATG5, ATIC, ATP1B1, ATP6AP2, ATP6V0B, ATP6V0E2, ATP6V1C2, AURKA, AXIN2, B3GNT7, B4GAT1, BAD, BAIAP2, BAMBI, BARD1, BAZ2A, BDNF, BIN1, BIRC5, BLM, BLVRA, BLVRB, BMP4, BNIP3L, BRAF, BRCC3, BTG2, BTRC, BUB3, CACNG4, CALD1, CALU, CAMK2B, CAMK2G, CAP2, CAPN2, CASP8, CAST, CAV1, CBR3, CCAR1, CCL2, CD44, CD47, CD63, CDC34, CDC37, CDC42, CDH1, CDH2, CDK5R1, CDK8, CEBPD, CEP57, CHCHD3, CHCHD4, CKB, CNOT1, COL6A3, COPS3, COX5A, COX5B, CPN1, CSNK1E, CSNK2A2, CTNNA1, CTTN, CUL5, CXCL8, CYB5A, CYB5R1, CYP1A1, DAB2IP, DBF4, DBNL, DDR2, DDX55, DET1, DGCR8, DGUOK, DIMT1, DLC1, DLST, DOCK9, DTNBP1, E2F2, E2F4, EDN1, EIF4A2, ELF1, ENO2, ENTPD6, EPHX1, EZR, F12, FOS, GAB1, GAB2, GALNS, GBA1, GEMIN7, GGA1, GLUD2, GPD1L, HIBCH, ID1, IMP3, INPP4B, INPP5B, IQCB1, IQGAP1, KDELR3, KLHL25, MYO9B, NAPB, NAT10, NELFE, NUDC, NUMB, NUP107, TLE5

Column: 13073_2019_626_MOESM2_ESM.xlsx-NCM-CHGA
Genes (188): ACOX1, ACSL4, ACSL6, ACSS2, ACY3, ADAM12, ADAR, ADCY3, ADRA2A, ADRB1, AFG3L2, AGPAT1, AHCTF1, AHR, AHSG, AK3, AKT1, AKT3, ALDH1A1, ALDH9A1, ALOX15, ALOX5, AMDHD2, ANAPC10, ANAPC5, ANGPT1, ANP32A, ANXA2, ANXA5, AP1S1, AP1S2, AP2S1, APH1B, APLP2, AR, ARF6, ARHGAP10, ARHGAP29, ARHGAP39, ARHGAP44, ARHGEF18, ARID4B, ARIH2, ARL1, ARPC1A, ARSB, ARSD, ASAH1, ASPH, ATAD2, ATAD5, ATF2, ATOX1, ATP1A4, ATP1B1, ATP5F1B, ATP5MJ, ATP5PF, ATP6V1B1, ATP6V1C2, AURKA, AXIN2, AXL, B3GNT5, B3GNT8, B4GAT1, BAD, BAMBI, BARD1, BAZ1B, BCAP31, BCL2L11, BIN2, BLM, BMP4, BRPF1, BUB1, BUB3, C3AR1, CALU, CAMK2B, CAMK2G, CANX, CAPN1, CAPN2, CAPZA2, CASP6, CAST, CAV1, CBR3, CCAR1, CCNA2, CCNH, CD151, CD63, CD9, CD99, CDC25C, CDC6, CDH2, CDK17, CDK4, CDK5R1, CDK9, CDKAL1, CDKN2C, CENPI, CEP72, CGAS, CHCHD3, CHMP2B, CHST15, CLDN1, CNOT6, COG5, COL17A1, COPS4, COX10, COX5B, COX6C, CPN1, CPT2, CSNK1E, CTNNB1, CTSB, CUL4B, CYB5R1, CYP4F3, DAPP1, DCLRE1C, DCT, DDR2, DLL1, DLST, DNAJB1, DNAJC11, DNAJC6, DOCK10, DROSHA, DTX2, DUSP3, DVL2, E2F3, E2F7, EAF1, ECHDC1, EDN2, EIF2B2, EIF4EBP1, EPAS1, EPC2, ETFB, EXOC7, FANCL, FBXL15, FZD5, GADD45A, GCLM, GK, GLB1, GOT1, GPAT3, GPD2, GPNMB, GTPBP4, HIRA, HK2, HMGB1, HMGCS1, IL18, IRS2, ITGA2, KCNB1, KCNH2, KIF5B, LAMA1, LIPE, LSG1, MTIF2, NCOA6, NFKB1, NOB1, NUDC, NUP153, NUP37, PDCD11, PEMT, PRKCI

Column: 13073_2019_626_MOESM2_ESM.xlsx-NCM-CHGB
Genes (198): ACSL1, ACSM3, ACTR1A, ACVR1B, ADAR, ADCY6, ADH5, AFDN, AGO3, AGPAT2, AGPAT5, AHCYL2, AK5, AKAP13, AKT1, AKT3, ALAD, ALDH1B1, ALDH3A1, ALDH3A2, ALG3, ALOX15, AMBP, ANAPC7, ANGPT1, ANK3, ANXA1, ANXA5, AP1M1, APH1A, APPL1, ARAP3, ARF1, ARF5, ARFGAP2, ARHGAP10, ARHGAP11A, ARHGDIB, ARID1A, ARID4B, ARL1, ARL3, ARPC1B, ARSB, ARSD, ARSL, ASAH1, ATF2, ATP1B1, ATP5F1E, ATP5PF, ATP6AP2, ATP6V0A1, ATP6V0B, ATP6V0E1, ATP6V1C2, AURKA, AXIN2, BARD1, BAZ1B, BCAP31, BCL2L11, BDNF, BLM, BLVRA, BLVRB, BMP1, BMP4, BMP7, BRK1, BTBD1, CABIN1, CACNA2D2, CALD1, CALML5, CAP2, CAPN2, CASP7, CAST, CAV1, CBS, CBX5, CCAR1, CCL2, CCNA2, CCNB1, CCNE2, CCT5, CD151, CD2AP, CD59, CD63, CD99, CDC25A, CDC5L, CDH1, CDH5, CDK5R1, CDK6, CEBPD, CENPH, CEP250, CFTR, CHD4, CHGA, CHPF2, CITED2, CLDN1, CLTB, COA6, COL12A1, COL1A2, COL4A1, COL6A2, COX6B1, COX7A2L, CPSF7, CPT1A, CSNK1E, CSTA, CTCF, CTSL, CTSS, CUL2, CYB5R1, CYB5R3, CYP39A1, DAXX, DCT, DDC, DERL3, DGAT2L6, DGKA, DHH, DOK4, DPYSL2, DUSP6, DVL2, E2F4, E2F6, ECE1, EDEM1, EDNRB, EFNA1, EFNB2, EGR1, EIF2B5, EIF4EBP1, ELAVL1, EPAS1, EPS15, ESD, FAH, FANCF, FBXW7, FGF2, FOS, FYN, G6PD, GATA2, GLS, GMDS, GNA15, GNAO1, GPHN, GTF3A, HIBADH, HMOX1, HSPA1A, HSPA2, ICAM1, IDH3A, IL1A, IL4R, IP6K2, KARS1, LDLR, LRP1, LRP8, MAP2K3, MED12, MGST3, MPHOSPH10, MRPS25, NOB1, NOP2, NUCLEOLIN, OAS3, PARVA, PEMT, PIK3CB, PLCG1, PMVK, POLD1, POU2F1, RFFL, RFT1, RIOK1

Column: 13073_2019_626_MOESM2_ESM.xlsx-NCM-CPLX1
Genes (194): ACSS1, ACY3, ADCY6, ADH7, AGPAT1, AHCTF1, AHCYL1, AHCYL2, AK2, AKT2, ALAD, ALB, ALMS1, AMPD2, ANAPC5, ANGPTL3, ANO1, ANXA6, AP1M1, AP1S2, APH1B, AQP11, AQP5, ARF1, ARF6, ARFGAP2, ARHGAP10, ARHGAP11A, ARHGAP19, ARHGAP29, ARHGAP35, ARHGAP45, ARHGEF1, ARHGEF16, ARHGEF2, ARL3, ARRB1, ARSL, ASB9, ASF1A, ASXL2, ATP2A1, ATP6AP2, ATP6V0A1, ATP6V0D1, ATP6V1E1, ATP6V1F, B4GALT7, BAIAP2, BARD1, BCL2L1, BCL2L11, BCO1, BID, BIN1, BIRC5, BLMH, BMP1, BMP4, BMP7, BRD2, BRPF1, BTC, C1QBP, CALU, CAMK2B, CAMK2G, CAP2, CAPZB, CAST, CATSPER3, CAV1, CCAR1, CCL2, CCN2, CCNA2, CCNB1, CCNC, CCND1, CCND2, CCNE1, CCNE2, CCNT1, CCT5, CD63, CD8A, CDC5L, CDK7, CDK8, CDKN1B, CDKN2D, CDKN3, CEP89, CHEK2, CHST11, CKMT2, CLCN7, CLDN1, CLTB, CNOT7, CNTN1, COL10A1, COL17A1, COL4A2, COL6A2, COPA, COX6C, CPT1A, CSTF3, CTH, CTNNA1, CTNND1, CXCL2, CXCL8, CYB5R1, CYP2D6, CYP4B1, DCUN1D2, DDAH1, DDC, DDX23, DET1, DNA2, DPYSL2, EAF1, EDEM1, EDNRB, EEF1D, EFEMP2, EFL1, EGFR, ELAVL1, ELF1, ELOA, EPHA2, EPHX1, EPHX2, EREG, ETS2, EXOC2, FANCL, FDFT1, FGD4, FMOD, FOS, FYN, G6PD, GAB2, GATA3, GBE1, GCH1, GNG12, GNPDA1, GRK2, GTF2B, HIRA, HSPA1B, HSPA2, IL22RA1, IL6R, INSM1, ITGA5, ITGB1, ITGB4, JUNB, LAGE3, LIG1, LRP2, LY96, MAP2K3, MAP3K1, ME1, MED17, MGST1, MMP15, MRGBP, MRPL3, MRPS10, NDUFA6, NDUFB1, NUDT5, PGM2, PHF5A, PLAUR, PPIE, PRKD3, QPCT, RAB27A, RAB6A, RPIA, RPS18, SF3B6, STK26, TNFRSF10A

Column: 13073_2019_626_MOESM2_ESM.xlsx-NCM-DCTN2
Genes (199): ADRA2C, AGPAT2, AGPAT5, AKR1B10, AKT2, ALCAM, ALDH5A1, ALYREF, AMH, AMOTL2, ANGPT1, ANGPTL8, ANXA2, AP1S2, AP2S1, APH1A, APH1B, ARF4, ARF6, ARFGAP2, ARHGAP11A, ARHGAP29, ARHGAP30, ARHGAP44, ARHGAP45, ARPC5, ARSD, ASF1A, ASPA, ATF1, ATM, ATP1A1, ATP2A3, ATP5F1B, ATP6V0A1, ATP6V0A2, AXIN2, B4GALNT1, B4GALT5, BAIAP2, BARD1, BAZ1B, BCAR1, BCL2L1, BCL6, BLVRA, BMP4, BMP7, BNIP3L, BRAF, BRPF1, C3AR1, CAD, CALD1, CAMK2G, CAPN1, CARS1, CATSPERG, CAV1, CAV2, CBX5, CCNB1, CCNC, CCNE1, CCNE2, CCNF, CCNK, CD68, CDC20, CDC25A, CDC25C, CDH2, CDON, CDS1, CEBPD, CEBPG, CENPA, CENPE, CEP131, CHCHD4, CHDH, CHSY1, CLIP1, CLOCK, COASY, COL13A1, COL17A1, COL1A1, COL5A1, COL6A3, COL9A2, COX20, COX5A, CPT1A, CRYAB, CSNK1E, CSTA, CSTF1, CTTN, CXCL2, CXCL8, CYB5R3, CYC1, CYP2S1, DBNL, DCTN4, DGKQ, DHCR7, DHDDS, DHH, DHX15, DLC1, DLD, DNAJC5, DOLPP1, DSG2, E2F1, EDNRB, EIF3D, EIF3I, ELK1, ELP1, ENO1, EPAS1, EPHA2, EPN1, EPS15L1, ERBB3, EXOSC10, EXT2, F3, FAH, FANCL, FOS, FOSL1, GAB2, GADD45A, GALE, GATA3, GCLC, GFPT2, GGA1, GGH, GGPS1, GHRHR, GNA14, GPAT3, GRPEL1, GSK3B, HDAC11, HMBS, HMGCS2, HSPA2, ICAM1, IFNLR1, IL15RA, INPP1, INSIG2, ITGB5, ITSN1, KDM5C, LAMA3, LAMC2, LDLRAP1, LOX, LSM7, LY96, MIF, MLH1, MRPL38, NCOA3, NDEL1, NDUFA2, NDUFB11, NDUFB2, NDUFS3, NGF, NOP2, NR4A1, NUP133, OSBP, PHC2, POLR1B, POLR1D, POLR2L, PPARA, PSMB8, RAD51D, RBSN, RIGI, RNF111, RPS4X, RPS6KA3, SFI1, SKP2, SNW1, STAMBPL1, STK4, TNFRSF25

Column: 13073_2019_626_MOESM2_ESM.xlsx-NCM-DLG2
Genes (198): AK5, ALAS1, ALDH1A1, ALDH9A1, ALG3, ALG5, ALMS1, ANAPC16, ANPEP, ANXA5, APBB1IP, APOA1, APPL1, AQP8, ARHGAP17, ARHGAP35, ARHGAP45, ARHGEF1, ARHGEF6, ARHGEF7, ARID2, ARID4A, ARID4B, ARL13B, ARRB1, ASXL1, ATAD5, ATP13A2, ATP5F1D, ATP5F1E, ATP5PF, ATP6V0A2, ATP6V0B, ATP6V1F, AVP, AXL, B3GNT8, B4GALT5, BARD1, BIRC5, BMP4, BRAF, BRCC3, BRD1, BRD8, BTC, C1S, CALU, CAMK4, CAPN1, CASK, CAV1, CCAR1, CCDC88C, CCN1, CCNA2, CCNC, CCNE2, CCNF, CCP110, CD2AP, CDA, CDC16, CDC20, CDC23, CDC7, CDH1, CDK4, CDK8, CEBPD, CENPE, CERS2, CFTR, CHD4, CHEK2, CHSY3, CLOCK, CNEP1R1, CNOT10, COL12A1, COL1A1, COMT, COPA, COPB2, COX5B, COX6B1, CRMP1, CSF2RA, CSK, CSTA, CTNNBL1, CTNND1, CXCL8, CYB5A, CYLD, CYP4B1, DAXX, DCTN5, DECR1, DGAT2L6, DGUOK, DHTKD1, DHX8, DLD, DNAJC5, DSG3, DUSP3, DYNC1LI2, E2F2, E2F7, EBAG9, EGFR, EHD2, EIF2S1, EIF3D, EIF3M, ELMO2, ETF1, EXOSC10, FBXO5, FBXO7, FBXW11, G6PD, GADD45A, GALE, GART, GBP1, GCLM, GFRA1, GHR, GLUD2, GLYATL2, GNAS, GNB2, GNB3, GNB4, GNL3, GPAT3, GSTO1, GTF2B, GUCY2D, GUCY2F, H2BC12, HFE, HKDC1, HMGCS2, HNRNPM, ID1, IGFBP5, IL1A, IL4R, INPP1, IRS2, JARID2, KALRN, KDM7A, LAMA5, LATS2, LPAR5, MAD1L1, MCM2, MED25, MGRN1, MLKL, MPHOSPH10, MRPL57, NDUFB3, NDUFB9, NDUFS6, NFIX, NID1, NOP53, NRCAM, PDSS1, PLIN2, PLXNA1, PMAIP1, POLR1D, PPFIA1, PSMA7, PTCD3, RAB10, RAB12, RBM17, RHOBTB2, RHOF, SCAP, SCD5, SCN1A, SHMT2, SPTBN1, SPTLC2, SRRM1, STXBP1, TK1, TRADD, TSG101, UBA2

Column: 13073_2019_626_MOESM2_ESM.xlsx-NCM-DNAJC6
Genes (190): AKT3, ALDH2, ALOX15, ALOX5, AMPD1, ANAPC16, APLP2, APOA2, APOL1, APPL1, ARAP3, ARFGAP2, ARHGAP44, ARHGEF2, ARHGEF4, ARID4B, ARPC1B, ARRB1, ARSB, ARSD, ATAD2, ATP13A4, ATP6AP2, ATP6V0B, ATP6V0D1, ATP6V0E2, ATP6V1E1, AVP, B4GALT6, BAMBI, BANF1, BLM, BMP4, BRAF, BRD8, BTN2A1, BUB3, CALD1, CALU, CAMK2B, CAP2, CAPZA2, CASP6, CASP8, CAVIN1, CBX5, CCL17, CCNA2, CCNC, CCNH, CCT2, CCT5, CD9, CDC20, CDC25A, CDC40, CDC5L, CDCA5, CDIPT, CDK9, CENPI, CENPP, CHN1, CHTOP, CNOT1, CNOT6, CNOT9, COL17A1, COL1A2, COMMD7, COX6B1, COX6C, CSF2, CSK, CTNND1, CTSB, CTSV, CXCL12, CXCL2, CYP2C19, CYP39A1, DDX23, DERL2, DHCR24, DIAPH3, DICER1, DLC1, DLG1, DLL1, DLL4, DOK4, DUSP5, DYNC1H1, DYNLRB1, E2F1, EED, EGFR, EHMT1, EIF3D, EIF4A3, ELAVL1, ELOB, EPC1, EPHX1, EPN1, ERCC2, EXOSC4, FARSA, FLNA, GALE, GBP2, GCLM, GK, GLB1, GLIPR1, GM2A, GNA12, GNAI2, GNAO1, GNG4, GNL3, GOT1, GPD2, GSTA2, GSTP1, H2BC15, HLA-G, HSD3B1, HSPA14, IDH2, IGFBP6, IL1B, IMPDH1, IPO5, IRF1, IRF3, ISG20L2, ITGA2, ITGB5, ITPK1, JAG2, JAM3, KAT2B, KDM2B, KIF3B, KLF4, KMT5B, LAMB3, LMNA, LPCAT2, MAFB, MAFG, MAOB, MAX, MCFD2, MCM3, MRPL9, MVP, NAGK, NDUFA10, NDUFS7, NFKBIA, NMU, NNMT, P3H1, PANK1, PGD, PIK3R4, PLXNA3, POLR2F, PPARG, PPP3R1, PSMD7, PTPN1, RILP, RPIA, SDHC, SERPINH1, SF3B4, SLC5A6, SMARCB1, SMG5, ST3GAL6, STT3B, STXBP2, TRIP10, TSEN34, UBE2E1, WASF1, YY1

Column: 13073_2019_626_MOESM2_ESM.xlsx-NCM-DPP4
Genes (193): ALDH3A1, ANAPC5, ANGPT1, ANOS1, AP1G1, APOB, ARF1, ARHGAP10, ARHGAP22, ARHGAP39, ARHGEF25, ARHGEF6, ARHGEF7, ARID2, ARL3, ARPC5, ARSB, ASAH1, ASF1A, ATP13A2, ATP5MC1, ATP6V0A1, ATP6V0E2, ATP6V1A, ATP6V1B2, ATP6V1C2, AXIN2, B4GAT1, BAD, BARD1, BCL2L1, BDNF, C4BPA, CALR, CAMK2B, CAMK2G, CAPN1, CAPN2, CASP6, CAV1, CBR3, CCAR1, CCL28, CCNA1, CCNC, CCR9, CCT3, CCT5, CD63, CDC16, CDC20, CDC23, CDC25C, CDC5L, CDCA8, CDH1, CDK1, CDT1, CENPQ, CERS2, CFTR, CHD8, CHPT1, CNOT10, CNOT2, COL3A1, COL5A1, COL6A2, COPS8, COX5A, COX6C, CSK, CSNK2A2, CST3, CTSH, CXCL8, CYC1, CYP2D6, CYP4F3, DDX28, DGKA, DGKZ, DLC1, DLGAP5, DOT1L, DPP4, DPYD, DPYSL2, DROSHA, DSE, DUSP6, EBF1, EEA1, EFNA1, EGR1, EHD1, EHMT1, EIF2AK3, EIF3G, EIF5B, ELP4, ENAH, EPAS1, ERCC2, ESR2, ESRRA, ETFA, EXOC2, EXOSC5, EZH2, FMOD, FN1, GAR1, GART, GNA12, GNB4, GOPC, GPAT4, GPD2, GPX1, GSTA1, GSTK1, H4C1, HEY1, HLA-A, HSCB, HSD3B7, IDH1, IDH3A, IL13RA1, IL4R, INPP4B, IRF5, ITPKC, JADE2, JUN, KCNA2, KCNAB2, KHDRBS1, LAMB1, LAMC2, LAMP1, LCLAT1, LCN2, LGALS1, LIN9, MAML1, MAOA, MAP2K7, MAPK3, MCM4, MID1, MRRF, MSL2, NCOA3, NDEL1, NIP7, NME3, NMT1, NNMT, NPC1, NUDT15, NUDT21, P4HA2, PAPSS2, PARD6B, PCK2, PDGFRB, PFKL, PGRMC1, PPCS, PPP2R5C, RAB22A, RACK1, ROCK2, RPL22, RPS6KA3, S100A10, SAFB, SEC23A, SNRPD3, SORT1, SP100, SRD5A3, SSR4, STXBP2, TIMM13, TRAPPC1, TRAPPC2L, UBE2D4, ULK3, WASF3, ZNF830

Column: 13073_2019_626_MOESM2_ESM.xlsx-NCM-GAB2
Genes (187): ANO1, ANPEP, APLP2, APOC3, ARF1, ARHGAP11A, ARHGAP12, ARHGAP45, ARHGEF1, ARID4B, ARSL, ASF1A, ATAD2, ATF2, ATM, ATP13A2, ATP2A3, ATP5ME, ATP6V0A1, ATP6V0B, ATP6V1C1, ATP6V1E2, B4GALT6, BARD1, BAZ1B, BCL2, BCL2L1, BIN1, BMP7, BUB1, CACNA1A, CAP1, CAP2, CAST, CBLC, CBR3, CBX5, CCAR1, CCNC, CCND1, CCNE2, CD63, CD79A, CD9, CDC20, CDC25A, CDC27, CDC45, CDC6, CDC7, CDH1, CDK1, CENPA, CEP43, CFTR, CHD1, CHEK1, CHP1, CKAP5, CLOCK, CNOT10, CNOT6, COL12A1, COL1A2, COL5A2, COL6A2, COL6A3, COPZ1, COX5B, CPSF3, CSNK2A1, CSTA, CTNNB1, CTTN, CYB5A, CYP2J2, DCAF8, DDX31, DGAT2L6, DLGAP5, DLL1, DNAJC5, DNMT3A, DNMT3B, DPP7, DPYSL3, DUSP10, DVL2, EGFR, EHMT1, EIF3H, EIF4A3, ELOVL1, EPC1, EPHX1, EPN1, ESRRA, ETFA, ETS1, EVL, EXOC2, EXOSC9, FARSA, FBN1, FBP1, FLNB, FOS, GANAB, GEMIN6, GET3, GHR, GLS, GNA14, GNMT, GOT1, GPX2, GSTA2, H4C2, HPSE, IARS1, ICAM1, INHBE, INPP1, INPP5F, IPO5, IRS2, ITGA2, ITGB1, ITPKC, KIF2A, KIF3C, KTN1, LAMA5, LAMC1, LCAT, LEF1, LRP2, LSM3, LYN, MAP3K1, MAPK3, MCM2, MCM7, ME1, MECR, MLKL, MRPL46, MT2A, MYH9, NAT10, NDUFA2, NKX2-2, NNT, NOB1, NR1H3, NR3C1, NSF, PAK4, PANK3, PARD6B, PIP4K2A, PMM1, PNPLA8, POLR1H, PPARA, PPP2R5B, PPP6R3, PRKCE, PSEN1, PSME1, RAB5A, RIOK1, RPL4, RUNX1, SDC4, SDHB, SRP72, SYCP2, TALDO1, TAP1, TFPI, TIMM9, TNFRSF10A, TRAPPC5, TRIM9, UNC13B, USP48

Column: 13073_2019_626_MOESM2_ESM.xlsx-NCM-GRIP1
Genes (191): APH1B, ARF1, ARHGAP11A, ARHGAP29, ARHGAP45, ARHGEF11, ARHGEF18, ARL3, ARRB1, ARSJ, ATF1, ATF2, ATM, ATP5F1A, ATP6V0A1, ATP6V0A2, ATP6V0D1, ATP6V1B2, ATP6V1C2, ATP6V1G1, B4GALT1, B4GALT7, BANF1, BIRC5, BMP1, BMP4, BRCC3, CACNA2D2, CACNB4, CALD1, CAMK2D, CAPN2, CAPZB, CCL2, CCN2, CCNA2, CCNB1, CCNE2, CD40, CD63, CD99, CDC20, CDC42, CDC6, CDC7, CDCA5, CDH1, CDH2, CDH24, CDK1, CDK19, CDK9, CDKN2B, CENPQ, CFTR, CHD4, CITED2, CKMT2, CLU, CNOT8, COL1A2, COL6A1, COL6A2, COPS3, COPS8, CPLX1, CPSF7, CPT2, CYB5R3, CYP2S1, CYP3A5, CYTH2, DAPP1, DDIT3, DDX54, DGKZ, DKC1, DOLPP1, DOT1L, DPYD, DSC3, DYNLRB1, DZIP1, E2F6, EDEM1, EDEM2, EFEMP2, EFNA1, EHD1, ELAVL1, EPAS1, EPC1, ETFA, EXOC7, F2R, FBXW7, FOS, FOXG1, GAR1, GBA1, GK, GLMN, GLRX, GLUL, GNAI3, GNAO1, GNG11, GNG12, GPAT4, GRPEL1, GSR, GSTA1, GTF3A, GUCY1B1, GUSB, H4C3, HAT1, HLA-B, HNRNPF, HSPG2, IDH3A, IL12A, IPO7, ITGA2, ITGA3, ITGB5, JUNB, KAT2B, KCNAB2, LAMA1, LAMB3, LAMP1, LAS1L, LCP2, LGALS3, MAD2L2, MAP2K5, MAPK13, MAPK3, MCFD2, MED13, MED28, MED30, MET, MYO18A, NCKAP1, NDEL1, NDUFAF6, NDUFB9, NFKBIA, NNMT, NUCLEOLIN, NVL, OGT, PACSIN3, PAG1, PAPSS2, PDCD1LG2, PGD, PGM1, PGM2, PLA2G10, PLA2G15, PLD1, POFUT2, PRKCD, PTPN1, RAB27A, RAB6A, RHOBTB1, RHOF, RIGI, RPL10, RPL11, RTN4, SDC4, SDHA, SDHC, SP100, ST6GALNAC2, THOC1, TKT, TRADD, TUFM, UPF2, UQCRC1, UQCRH, VAMP3, VPS35, VPS53, WWP1

Column: 13073_2019_626_MOESM2_ESM.xlsx-NCM-GRP
Genes (184): APPL1, ARF6, ARHGAP35, ARHGAP44, ARHGEF16, ARRB1, ARSD, ARSK, ASF1A, ATP5F1B, ATP6V0B, ATP6V0D1, ATP6V1C2, ATP6V1H, ATXN7L3, AXL, BAMBI, BARD1, BCL2L11, BCO1, BET1, BLMH, BRD8, BUB1, CAB39, CALML5, CAP2, CAPZA1, CARM1, CAT, CAVIN1, CCNB3, CCP110, CCT5, CD44, CD59, CDC25C, CDCA5, CDCA8, CDH1, CDH2, CDK1, CDK5, CDKN1B, CDKN2C, CDKN2D, CDT1, CENPX, CEP250, CEP72, CFTR, CITED2, CKAP5, CLCN2, CLNS1A, CLTB, COL3A1, COL6A2, COL6A3, COPS4, COX4I1, CPSF7, CPT1A, CWC22, CYC1, CYLD, CYP3A5, DCAF1, DDR2, DDX3X, DDX55, DGKQ, DHTKD1, DLD, DLG1, DOT1L, DSC3, DSG3, E2F6, EAF2, EDEM2, EGFR, EHD2, ELL2, ELOVL7, ENTPD6, ERCC3, F3, FARSA, FGF2, FOS, FOSB, FOXO3, G6PC3, GALNT2, GATA2, GBA2, GCC1, GDI1, GMIP, GNG12, GNL3, GNPNAT1, GRB2, GSTA1, GSTA2, GSTK1, H2AZ2, H4C4, HADHB, HDAC2, HLA-DRB5, HSBP1, IFI16, IL13RA1, IL6ST, INSIG1, ITGA3, ITGA6, JAG2, KCNB1, KLF4, LAMA1, LAMB3, LAMC2, LEF1, LIPE, LIPF, LYAR, MAGI2, MAN2A1, MAPK9, MBOAT1, MGST3, MME, MMP14, MOCS3, MPG, MRPS18B, NCOA6, NCOR1, NDUFB7, NDUFS1, NFKBIA, NFRKB, NUDT7, OPTN, PAK6, PBRM1, PGK1, PGM3, PLA2G12A, PLAAT3, POLE3, POLR1D, PRPF6, PSMB6, PTPN6, PXN, RAB22A, RABGGTA, RHOF, RILP, RPL10, RPL27, RPL3, SELENOS, SERPINE2, SGPP1, SH3D19, SLC9A6, SPRED1, STAM, TAX1BP1, TOP1, TRIP10, UQCRH, UQCRQ, VAC14, VTI1A, YME1L1, YWHAB, YWHAG, ZNF189

Column: 13073_2019_626_MOESM2_ESM.xlsx-NCM-HCN4
Genes (185): ARHGAP44, ARID4A, ARRB1, ARSB, ARSL, ASAH1, ASL, ATAD5, ATP5PF, ATP6V0D1, ATP7B, AXIN2, B4GALT6, B4GAT1, BAMBI, BAZ2A, BCAR1, BDNF, BIRC5, BMI1, BRAF, BRCC3, C8A, CABLES1, CACNA2D2, CALB1, CAMK2B, CAPZA1, CASP6, CAST, CATSPER4, CATSPERB, CBL, CCNE2, CD63, CDC25C, CDC40, CDCA8, CDK2, CDK4, CDKN3, CDON, CDT1, CEBPB, CENPA, CEP250, CEP72, CEP76, CFLAR, CHCHD3, CHEK1, CITED2, CKAP5, CLCN3, CMAS, COL4A1, COL6A3, COX5A, COX5B, CPT1A, CREB3L2, CTNND1, CTSV, CWC22, DCAF16, DCXR, DDX23, DDX5, DGKQ, DHX8, DKC1, DLAT, DLC1, DNAJC19, DSG2, E2F6, EAF1, EFNA1, EGFR, EIF4A3, ENTPD8, EPAS1, EPHA2, EPN1, ETV4, EXOC6, FAAP24, FABP1, FOXO3, FURIN, FYN, FZD2, GAK, GART, GATA3, GBA1, GFRA1, GMDS, GORASP2, GOT1, GPX1, GRB2, GSTA2, GTF3A, H4C5, HGS, HGSNAT, HIBCH, HMGCS2, HSPA14, HSPB8, IFI27, IGFBP3, IL18, IL6ST, IL7R, IMPDH2, ITGB1, KARS1, KCNMB2, LAMC2, LCP2, LDLRAP1, LIN52, LPIN1, LRP5, MAN2A2, MAP3K3, MAPK1, MDN1, MED8, MOGAT3, MON1B, MRPS12, MRPS22, MSX2, MTHFD2, MYB, NAGLU, NDUFAF2, NDUFS3, NECTIN3, NEDD4, NR1H3, NR3C1, NUMA1, NUP35, PARP4, PHF8, PLEKHA1, PMAIP1, PMVK, PPIL4, PPP3CA, PRIM1, PSMD10, PTPRK, PXN, RALB, RHOF, RINT1, RPIA, RPL35, RPL4, RRN3, SEC23A, SENP2, SERPINH1, SHMT1, SLC25A37, SLC7A11, SPRY2, SRD5A3, ST3GAL4, STAM, TFAP2C, THBS3, TPM4, UGDH, UPF2, VAV3, VPS35, YAP1, YWHAB, ZNF445

Column: 13073_2019_626_MOESM2_ESM.xlsx-NCM-INSR
Genes (175): ARHGEF18, ARID4B, ARSK, ASAH1, ATP5ME, ATP6V0E2, ATP6V1B2, AXIN2, BAMBI, BARD1, BATF, BBS7, BCAP31, BDNF, BICD1, BLM, BMP4, BORA, BRD8, C8G, CACNA1C, CAMK2G, CAP2, CAPN1, CASP6, CATSPERG, CAV1, CBX5, CCL2, CCNF, CCT5, CD99, CDC5L, CDH1, CDH2, CDK5, CDK5R1, CDT1, CENPE, CFTR, CHD8, CHEK1, CHEK2, CHPF, CHPF2, CLCN2, CLINT1, CNOT1, CNOT10, COASY, COL17A1, COL5A1, COL8A1, COPS6, COX5B, COX6B1, CPSF7, CRYL1, CWC22, DBNL, DCTN4, DDX23, DEK, DGKZ, DHX15, DNAJC19, DNAJC8, DNMT3A, DOCK7, DPP7, DSG3, DUSP1, EFEMP2, EIF3G, EIF3M, ENTPD8, EPC1, EPN1, EREG, ETS2, EXT1, F3, FADS2, FAH, FBXW7, FUCA1, FZD5, GALNT2, GALNT5, GATAD2A, GK, GLYCTK, GNA12, GNA15, GOT2, GPAT3, GRK5, GRPEL2, GSTA3, H2AZ2, H4C6, HARS1, HNF4A, HS3ST5, HSD3B7, HSPA1B, HTR2A, IDH1, IFIT2, IGFBP5, ING2, INSIG1, IRF2, ITGA3, ITGAE, ITGB5, KAT7, KCNV1, KIF3B, LAMA3, LIPE, LPAR2, MAD1L1, MAOA, MAPK7, MDH1, MFN2, MRPS7, MT2A, MTREX, MYBBP1A, MYO9B, NCOA3, NDUFAF3, NEK2, NELFCD, NFATC3, NR2C2, NRIP1, OGDH, PARP1, PDCD1LG2, PDS5B, PFN2, PLPP2, POR, PRKRA, PRPF3, QPRT, RAB22A, RAE1, RBX1, RFC5, RNF144A, RPL37, RPS11, RUNX1, S100A11, SHC1, SLC25A4, SLC2A1, SOAT1, SPAG9, SPTBN1, STAT2, TALDO1, TAS1R3, TFB2M, TMED10, TRADD, UGP2, UXS1, VRK1, YEATS4, ZMAT5

Column: 13073_2019_626_MOESM2_ESM.xlsx-NCM-IRS2
Genes (174): ARID4A, ASF1A, ASL, ATF2, ATP6V0A1, ATP6V1F, B3GNT2, BABAM1, BAZ1B, BBS9, BCL2L1, BCL2L11, BCO1, BMP7, BNIP3L, BRAF, BRD1, BRD8, BRK1, CALD1, CAPZA2, CAPZB, CBL, CCAR1, CCNF, CCNH, CCP110, CCRL2, CD28, CDC25A, CDC25C, CDC7, CDCA5, CDH2, CDIPT, CDK5RAP2, CENPA, CENPF, CERS2, CHEK1, CHEK2, CHN1, CHPF2, CHSY3, CKAP5, CNOT2, CNOT6, COL4A1, COP1, COPS8, COX11, COX6B1, COX6C, COXFA4, CPT1A, CREB3L3, CTNND1, CYTH1, DAXX, DDIT3, DDR2, DHRS4, DHTKD1, DHX36, DNAJC2, DNAJC5, DOK5, DOT1L, DROSHA, DVL1, E2F1, E2F4, E2F6, EBAG9, EFEMP2, EFNA1, ELAVL1, EPAS1, EPHX2, ESRRA, ETS2, EXOSC8, EZR, FABP4, FADS2, FHL2, FLNA, FYN, FZD2, GALE, GAS6, GBA1, GFPT2, GLS, GNAI1, GNL3, GPAT4, GSTO1, H2AC25, H4C8, HDAC2, HERC6, HNF4A, HSPA9, HSPD1, IDH1, IDH3A, IFIT3, IRF1, ITGA11, ITGA5, ITGB1, KARS1, KCNB1, KDM2A, KIF3B, KIF5B, KIFAP3, LAMB1, LFNG, LMNA, MAD1L1, MAP2K3, MAPK3, ME1, MKKS, MME, MRPS9, MTFMT, NFIX, NFKBIA, NOC2L, NOP14, NR2C2AP, NR3C1, NR4A1, NSUN2, NUP160, OIP5, P4HB, PAPSS2, PBRM1, PFDN6, PHLPP1, PHYH, PLAT, PNP, POLE3, POLR3D, PSMB6, RAB22A, RBP2, RPL36AL, RPL4, RPS18, SDHC, SET, SFN, SGPP1, SLC25A5, SLC2A1, SLC7A11, SMAD3, SMARCA2, SRGAP1, STAT6, TINF2, TKT, TPMT, TRADD, TXNRD1, UROD, UTP14C, WSB2

Column: 13073_2019_626_MOESM2_ESM.xlsx-NCM-KCNH2
Genes (164): ARID4B, ATP6V0A1, ATP6V1B2, AXIN2, B3GNT2, B3GNT4, B3GNT8, BIRC5, BLMH, BMP4, BMP7, BRAF, BRPF1, C1S, C4BPB, CACNA2D2, CALD1, CAP1, CCN2, CCNA2, CCNE1, CCNE2, CCNG1, CCP110, CD4, CD44, CD68, CDC25C, CDC6, CDC7, CDCA5, CDCA8, CDH1, CENPF, CEP192, CEP250, CHEK2, CHPF2, CHST10, CHTF18, CKAP5, CNOT1, CNOT8, COL1A1, COL4A2, COL8A1, COX20, COX5A, COX6C, CPT1A, CREB3L2, CSPG5, CYB5A, CYP2S1, DEK, DGKE, DLAT, DLC1, DPP4, DPYSL2, DPYSL4, E2F6, EFNB2, EGFR, EIF1AX, EIF3J, EIF4A2, EIF4A3, ELAVL1, ELL, ELL2, EPN1, F12, FABP1, FAM13A, FBLIM1, FBP1, FN1, FOS, GAS6, GATAD2A, GBA1, GCNT1, GJA1, GNB5, GNG11, GNL3, GORASP2, GPD1L, GSK3B, GSTP1, H4C9, HMGCS1, HSD17B2, IARS1, ID2, IDH2, IDH3A, IFI30, IFITM3, IL6ST, ITGB5, JADE1, KALRN, KLF4, LAMB2, LIFR, LOX, LRP2, LY96, MAN1B1, MAP2K3, MAT2B, MED25, MET, MGAT4B, MGST1, MMP14, MRPL52, MTX2, MYLIP, NAGK, NFKB1, NSUN4, NUDC, NUP210, OXER1, P4HA2, PARP2, PCCB, PDHB, PDIA3, PIGU, PIK3CD, PLAU, POLD1, POLR2K, POLR2L, PPP2R5D, PRKAG1, PRPS1, PSMD5, PSME1, RAD1, RPL5, RPS4X, SLC11A2, SLC6A4, SNW1, SOCS4, SOCS5, SRGN, STING1, TALDO1, TFRC, TGFA, TKT, TNFRSF14, TRADD, TXN, UGDH, UROD, WASL, YWHAB
